Source: Rummagene, which extracts columns of genes from supplementary tables. Genes are given as human symbols even where the study used another organism, and not in the table's order.

Genes (1805): IARS2, NDUFV2, RPS28, MAN2A1, CDKN2AIP, NOP14, PPP1R8, H3C15, ELOC, RGS10, TXNL1, BAG2, MAP4, CAT, APRT, LGALS1, CLN5, CKS1B, ADSL, GDI1, HYOU1, SEC24C, PDS5A, PICALM, POLR2H, CCT4, ME1, IL27RA, PNP, ALDH1A1, GSPT1, GSR, SSBP1, CAPZA1, MATR3, AGO2, PUF60, EIF6, TPMT, WDR44, SNRNP200, PRDX4, HNRNPAB, BCAT2, SYNE1, RARS1, GPI, EEA1, ANP32A, RDX, HBD, DDX54, SMARCC1, PYGL, ACTR3, MAN1A1, DPF2, ANP32B, EEF1D, PNPO, HDHD2, IDS, ARPC3, ATP5F1A, SUCLG2, RPS13, PSAT1, TLN1, ELAVL1, RPS3A, ALDH1B1, PRP4K, WDR77, TOP1, HNRNPF, EIF1AD, PTPRC, ABI1, GBP1, UBXN1, SDHA, PAK2, CD55, LAP3, ERO1A, EXOSC9, GFER, PGP, NEU1, GCLM, RELN, YWHAG, DPH3, CRYZ, CCT5, ATXN10, CLIC1, DHX15, DNM2, OSGEP, PTGR2, DCTN2, RPRD1A, EXOSC2, EIF4A3, B3GNT2, COPS2, MGAT5, APLP2, TFPI, GLRX3, MTA2, GNPDA1, CDK6, ARPC2, NCCRP1, DSC1, PPP1R11, SUB1, DEK, AP2B1, CCN1, BROX, TGM1, RPL27, APEX1, HECTD4, SF3B3, RPS19, PSMC4, TALDO1, CTSD, PPIA, PCK2, RPA2, BMS1, FHL3, EXOSC7, USP7, UTS2, RAN, EML4, NUCLEOLIN, EIF3F, CDV3, GALNT1, GABARAPL2, MANF, NARS1, BABAM2, DNAJA1, IDE, OXSR1, PNN, SEC23A, ITGBL1, ATP5F1B, AP2M1, HINT1, DPYSL2, MCM5, IFT25, CCT3, S100A10, CLSTN1, NMI, UBL4A, ATP6AP2, NUDT21, HMGN4, ADRM1, ALDH1A2, OS9, KYAT3, S100A9, PPA1, LAPTM5, CROCC, NDUFA8, GOT1, WDR43, TGFB1, KRR1, VEGFA, NECAP2, LRRC59, IMMT, ICAM2, SF3A2, CMAS, MPP1, SRSF3, GAS6, PLD3, CLTA, NDRG2, LAMB1, CFAP298, FLNB, PFDN6, SLC38A10, NDUFS6, THRAP3, EIF4A1, HTRA2, TPM3, PSME1, RBM10, CARHSP1, BCLAF1, ATXN2L, PFDN1, ACTB, NIT1, PDRG1, HIBADH, SNX2, GGH, CCDC124, KPLCE, H1-5, LACTB2, LAMB4, SMARCE1, RTCA, RPL18, AAMP, SGTA, RAB6C, LSR, ZRANB2, BAG3, MIX23, UBE2R2, CHST11, NRCAM, THOC6, TERF2IP, THOC1, GLB1, GLO1, CLU, DYNC1I2, BPGM, SERPINI1, RRBP1, BANF1, CUTC, SNRPF, LTBP1, CCAR2, PRPSAP1, EFHD2, CBX1, PUS7, SNAP23, NONO, EIF3H, LSM8, SF3B2, ECHDC1, GCSH, PPP4R3A, NPM3, HSPH1, MAT2A, RPS25, COL23A1, MIF, GCLC, PGAM1, TXN, CLCA1, VTA1, LSM5, AMPD2, TSPYL5, LAMA5, NSUN2, NAPA, DKC1, BYSL, MAD2L1, XPOT, WDR1, RACK1, POLR1G, RSU1, GOSR1, VWA1, STRAP, PSIP1, YTHDF2, GLMN, RBM28, PLRG1, DDX5, HNRNPA0, CAB39, MESD, CASP14, PACSIN2, TNFSF9, PPP4R2, SURF6, TUFM, SUPT6H, RNASE6, DDX21, MEMO1, TMSB4X, WDR4, MAN1A2, DDAH2, NOP56, LSM1, AFDN, FSCN1, HAGH, DDRGK1, LASP1, NUP214, HP1BP3, PLOD2, DCPH1, GALNT10, POMGNT1, RPA1, WDR5, SIL1, RBBP7, GALNT7, KARS1, B3GAT3, PURA, DENR, RPS7, COPS5, XRCC6, PSMB2, VASP, PCMT1, FLNA, POFUT1, MAP1A, MACROH2A1, RPS9, ACADM, ARRB1, ARG1, SFPQ, TIAL1, NQO2, HNRNPUL1, CAPRIN1, PSMB3, RO60, ADD1, PHPT1, APPL1, DSG1, CTSV, PLOD1, HBZ, CAST, PTPRJ, FEN1, RPL19, KPNA2, PSMB6, HCFC1, DNAH8, SNX5, RPL12, PSMG3, TSN, PSMC6, XPO7, RSF1, SAFB2, CTBP1, ACTL6A, LCP1, DNASE2, NLE1, NAGK, LSM3, ATP1A1, PPCS, MDC1, RCN2, SCAF4, PLA2G15, PSMB5, PSMD5, TCP1, TFG, CUL2, UGGT1, LRPPRC, LAMC1, AP3B1, FNTA, COPS7B, SAFB, EXOSC4, RPL8, RPL13, CBX3, NAGLU, NT5DC1, P4HB, NR2C2AP, GLOD4, SRRT, RPS5, VGF, ARPC5, QDPR, RPL27A, ADPRS, VAPB, TOMM70, NANS, RPL4, CHMP5, TFRC, ST6GALNAC1, EIF4E, CUL4B, RPS24, MOV10, EMILIN2, RPL9, RPS23, FUCA2, PSME3, RAB5C, CIAPIN1, SUOX, PABPC1, PAPPA, MLEC, MANEA, NXN, PAIP1, RPL28, CLIP1, CTSZ, MAN1B1, PPP1R7, SRSF5, ANXA6, TWSG1, PDIA4, FCRL3, TXNDC12, LAMTOR5, ATP6V1D, UCHL5, PPP1R14A, VARS1, UBE2M, MPHOSPH10, MYO6, PSME2, SKP1, PDXK, DNAJC8, MTPN, SPAG9, RPS14, PSMD14, NAP1L4, OSBPL8, DNAJC9, S100A8, TUBB8, RPS11, IFI30, IGFBP4, TGM2, HEXB, PAFAH1B2, ZPR1, PABPC4, UCHL3, INPP1, LNPEP, CD44, ERH, MYH10, RPL10A, MTDH, ANXA3, CEP290, COMT, GALNT12, RTCB, CKB, TRIP10, PSMD12, SNCA, ERAP1, MAPRE2, MTREX, DCXR, PPP1CC, ACTR2, HBB, GGCT, UGP2, CHST14, PSPH, TPR, ENDOD1, PSMD7, YTHDC1, APEH, MNAT1, MCMBP, COPS7A, DUSP3, EIPR1, GNB1, CTSB, CRK, ADAM15, PLAU, KHDRBS1, COPZ1, PPM1G, TATDN1, TMOD3, ASS1, ALDOA, HNRNPDL, FASN, GEMIN5, GATD1, ADI1, METRNL, AZGP1, PRDX5, PLOD3, RPIA, MANBA, RANBP9, PGM3, HYPK, MIA3, SMARCB1, SRSF7, CFH, PPIL4, FTH1, BSG, ZC3H12C, FKBP4, DNTTIP2, CPSF6, HK1, CBX5, NTN1, TPP2, FKBP2, XPNPEP1, PHGDH, SART1, CBR1, PFDN2, HDGFL2, PRDX6, CKAP5, CARS1, LGMN, HDDC2, SLC3A2, PARK7, CUTA, RMDN1, PYCR1, SIAE, YWHAB, WASF2, HMGN5, SERPING1, EIF2B4, GFPT1, GLCE, HEMGN, RPL3, PSMD8, U2AF2, PSMD9, COTL1, GPHN, GRWD1, ETFB, EXOSC5, DHX9, HMBS, RANBP1, HINT2, RPL23A, NOP2, SLK, STIP1, ENOPH1, UBE2K, OLA1, TCEA1, SSRP1, ADK, NENF, PLPBP, CD2BP2, THOP1, COPS4, TAGLN2, CTCF, ENO1, AGL, DERA, MBTPS1, AKR1C3, NUP37, VIM, HACD3, IGSF10, MCM2, CAVIN1, PFDN5, DHPS, PRCP, MYO18A, SPTBN1, RPRD1B, MAN2B1, CPSF3, GART, SRRM1, TNFRSF8, H1-2, LMNB1, CTSL, LTA4H, FUCA1, PSPC1, NOTCH1, COPE, BPNT2, TRAP1, H1-4, ELP2, SNRPD1, LDHB, SORT1, ABCE1, SERPINC1, FCGR2A, AHCY, PPP2R5D, GLYR1, LTBP3, CLASP1, C11orf68, YWHAZ, RMDN3, HSPE1, PNMA6A, SERPINH1, SRSF1, CLNS1A, LYPLA1, MAT2B, PSMD6, EPRS1, CTSA, HDHD3, ADGRG6, ADARB2, IMPDH2, DNAAF10, SF3A1, GLUD2, PTPRG, DBNL, SMPD1, IGF2BP1, PARP1, UPF1, NUDCD1, AP1G1, LUC7L3, NUCB1, GNS, EZR, LYPLA2, MINPP1, EIF3I, DNPH1, HSPA13, PFAS, CMBL, RPS8, DDX46, UAP1, RNH1, PLEC, CHERP, RCSD1, RPS20, EIF2B2, PMPCB, SUMO1, HNRNPH3, EPHX2, CSTF3, CREG1, CDC37, IPO5, LDLR, COL18A1, DCPS, HAT1, LYPLAL1, COLGALT1, CPXM1, GTF2A1, GDF15, SERPINB1, DSG2, CRKL, HSPD1, ZNF768, ICOSLG, SERBP1, MAGEB2, CC2D2B, PAICS, ZNF326, SNX6, PAF1, SLTM, CTH, CFP, SERPINB9, ASRGL1, RAD23A, GALNS, CASP3, CNDP2, HEXA, ECM1, CPOX, RALY, ILF3, LRRC40, BTF3, RPLP2, BKGD, SYNCRIP, HNRNPM, UBA2, OXSM, PSMA4, ATP6V1C1, RBBP5, PAK1, EEF1G, SF1, PPM1F, DRG1, SZRD1, LARS1, SMNDC1, ZC3H6, MRGBP, RRM2, GLS, KIF5B, MYL6, ALDH16A1, RABL6, JUP, LONP1, ARIH2, PSMD13, RPL22, HSPA5, DNAH6, CDC42, EIF4B, PRSS8, JPT1, PRNP, ANXA11, FAHD1, PPIL3, USP10, IDH1, NASP, TMPO, CD84, PPP1CB, TXNDC17, MYDGF, EPB41L3, GRHPR, PSAP, SNRPA1, THOC2, PAXX, HMGCS1, ARHGDIA, LUC7L2, ICAM5, SELENBP1, LMNA, TRAPPC3, KRT18, NAE1, PDIA3, CSTB, GLG1, RPP30, DNM1L, RNASE1, EML2, AP1S1, EPS15, B4GAT1, GSTK1, HRC, CTBS, CAPN2, G6PD, ATP6V1B2, DARS1, IFI35, NUTF2, PDIA6, LYZ, MRTO4, TSLIG1, UBR4, PEBP1, MCM7, IWS1, TAPBP, SFN, CLIC4, EIF3L, TMOD1, CELSR2, RTN3, DPYSL5, RPN2, HNRNPD, F11R, HBQ1, SEMA4B, RSL1D1, PCOLCE, GLUD1, UBLCP1, GPN1, MMP9, EIF2B5, PUDP, PSME3IP1, ANXA1, VAPA, CCT6A, PGK1, THOC3, UBA3, ARHGEF7, DDX17, COPG2, NUDT5, NIF3L1, LSM12, CES3, TMSB10, TXN2, GDI2, BRCC3, TTLL12, ACO2, EIF4A2, PCCB, SMARCA2, UFD1, TXNRD1, NT5C, DYNC1H1, KTN1, EXOSC6, SF3B4, GTF2I, OTUD6B, SOD1, CRYZL1, USP5, STMN2, AATF, NT5C2, XRN2, RAB7A, RABGGTA, LMAN2, LRRC47, MDH1, ATIC, PSMA5, SDF2L1, DCUN1D1, BCAM, ACSM3, RPL29, ANXA5, BMP1, NAGA, APOBR, NUCKS1, ABHD14B, DCTPP1, RNPEP, NCBP1, MAGOHB, GUSB, C1GALT1C1, AK2, MDH2, TPD52L2, YARS1, AKR7A2, EIF4G1, ESD, NOC2L, RPL35, STXBP2, ANXA7, SSU72, DYNLL2, GMFB, HBG2, RPS16, B4GALT1, ADD2, ME2, RPSA, HIBCH, RAE1, COL6A5, NAA50, PDLIM1, PRKCSH, MFAP1, LYAR, PROCR, FKBP5, GOLIM4, TYRO3, C3, NFYB, IGFBP2, RPL21, MYH9, RPL11, MYCBP, RPL7A, SRSF2, SND1, PSMB7, HMOX2, TPM4, ESYT1, H4C1, ARCN1, ARSA, CST3, GM2A, COPB2, VASN, SUPT16H, RPS17, PCNP, APOC1, PRDX1, PRRC2C, BTF3L4, ARHGEF18, ZNF638, FDPS, CHID1, SOD2, NUMA1, CTNNBL1, LHPP, CPNE1, TRMT112, ELOB, PTPRS, PPIL1, NACA, ISYNA1, NAXE, SMARCA4, GANAB, IPO7, TNPO1, CA2, DSC2, NUDT3, ACLY, BCL2L13, WDR48, SUMO2, ISOC1, CSF1, CPD, DNAJB1, DDX6, HSPA4L, SMC3, TRIM25, CYRIB, RPL10, TCERG1, PDCD10, VPS29, AGT, ACP1, MCM4, HDGF, GNPTG, HEBP2, RCN1, CD276, TBCA, GMPS, RNPS1, ACOX1, TRA2B, H3C1, BID, STAMBP, YWHAH, AIMP2, YOD1, ALDOC, PRMT1, PTGES3, ECHS1, PPID, CUL1, MAN2B2, CA8, HSP90B1, TOR1AIP1, SMU1, WDR64, DDX42, SERPINB6, RPS6, DBN1, YWHAE, YBX1, UFC1, SRP14, NPM1, CALR, LOXL2, TXNL4A, ACBD3, SEC23B, CNBP, FKBP1A, IDI1, PLBD2, CORO1A, TXNDC5, DDB1, HNRNPL, PGD, CRYM, RPUSD2, GLUL, CWC15, OTUB1, CZIB, GSDMA, BRIX1, PTER, YKT6, CACYBP, CMPK1, MCM3, MKI67, PRPF19, RPS12, MAN2A2, BTD, PCBP1, EXTL2, SNRNP70, FRRS1, SERPINE1, PSMA7, HOXD1, RPL23, IQGAP1, ADAR, PREP, AEBP1, LGALS7, TES, UBE2L3, TATDN3, NUP62, PSMF1, PTMA, BLMH, PI16, SSB, RTF1, VIRMA, HMGA1, PPP1CA, FAM20B, STAG2, AHCTF1, CCDC86, HIF1AN, BPNT1, MAPK14, RBBP4, RANBP2, AIP, NUDT1, API5, CHD4, GMPR, DLK1, LAMP2, EIF5, CIAO1, GYPC, HSPBP1, MGAT1, NAA10, PPBP, COPA, PAFAH1B3, CAPG, TGOLN2, GPS1, TCOF1, SUGT1, CLINT1, SDSL, ERP44, PYCR3, TAOK1, EIF3D, ADSS2, ABRACL, CFDP1, SBSN, GALNT5, PDCD4, PSMD10, COPS8, FAF1, CCT8, RAD21, TAB1, VPS35, YWHAQ, AHNAK, C2orf69, PRTG, COPB1, GAPVD1, CWC27, CPQ, SMYD5, PSMA6, PITHD1, RIDA, PPAT, XPO5, NECTIN2, PBDC1, NAA15, DNASE1, ALDH9A1, CAPZB, B2M, CFD, METAP2, HNRNPK, HSPA6, CSTF1, TGM3, SPTAN1, PYM1, H1-10, ABCF1, RBM27, SEC13, MCM6, RHOA, TRIM28, AAR2, PDAP1, POLR1C, SCFD1, SNRPA, FN1, ATP6V1H, MAK16, NAP1L1, NUP43, CTSF, SNRPD2, QPRT, CANT1, S100A13, RAB14, EDF1, MSH2, QNG1, BABAM1, HDAC2, PGAM5, DCD, ENO3, OPLAH, MARCKSL1, ITPA, GALNT2, PGRMC1, ACTN1, TIMP1, EIF3B, QSOX1, PFN1, VPS26A, NIT2, KPNA6, GBE1, ARHGAP1, RPS15A, SORD, STMN1, RPL37A, UBAP2L, CAND1, PRKAR2A, PDCD6IP, RCC1, EPB41L2, AIMP1, CHST12, PSMC3, SERPINF1, ASNS, SYMPK, CORO1C, PPP1R12A, RAC1, PSMA3, PTPN11, VAT1, DLST, MSN, CLTC, EEF2, ICAM1, VCP, ATP6V1A, MAPRE3, GAMT, LDHA, TOP2B, RUVBL1, EFTUD2, SH3BGRL, TUBB, SMC1A, GUK1, SLC7A5, PPT1, ATP6V1F, NME1, KYAT1, CHMP2A, PPIL2, CDO1, FIP1L1, GTF2F2, SEMA7A, RRP9, DDI2, FUBP1, PSMB4, MGAT2, TWF2, SPTA1, IFNAR1, H3-7, RPL30, ABL1, STX12, KIAA0319L, FARSA, PRPF4, TPI1, ACAT2, MECP2, ANP32E, HNRNPA3, PPIE, EBNA1BP2, PGLS, AGRN, SMS, PYCARD, NPEPPS, EIF3K, SBDS, PLCB3, KATNAL2, CAP1, UBE2E1, ZC3H15, PIP, YBX3, UBA1, EWSR1, GTF2F1, CCT2, KPNB1, TRA2A, HLA-C, GALC, RPL6, CTSH, FURIN, DSP, ATP6V1E1, GALM, ATF6B, GAA, SEC31A, PSMC5, TP53BP1, GON7, XPO1, RPS21, AP3D1, POLR2G, LARP1, RPL14, CPED1, PAFAH1B1, HNRNPC, EHD1, FXN, NIPSNAP3A, MFGE8, PPP2R2A, ILF2, HNRNPR, EEF1B2, PPIH, AKAP8L, SMC2, COPS3, PUS1, IPO9, RRM1, CDC5L, TGFBR3, G3BP2, IARS1, METTL21A, AGA, GSS, TKT, UBFD1, LTBP4, LGALS3BP, AK1, PYGB, SRM, ETF1, SPEN, THUMPD1, C1QBP, ARG2, SRRM2, POLR2D, BRD4, DPP9, CLSTN3, STX7, HSPB1, G3BP1, CCT7, BLVRB, SPARC, NAA25, ATP5F1D, PPIB, GNAI3, AXL, KLHL6, POLR3A, GALNT6, HNRNPU, MRE11, PRKDC, CA13, MCTS1, PFDN4, KPRP, ACTN4, HBE1, OAF, EIF2S2, GSTP1, ACP5, PRMT5, EXOSC8, VCL, ARHGDIB, MILR1, CTTN, SHMT2, EIF2S1, COLEC11, CHCHD4, HSPA4, NPLOC4, PSMD11, ATP6V1G1, EIF2A, DTD1, EIF3G, OSBP, SQSTM1, PSMC1, EIF3A, PPME1, GPRC5C, TTC1, ZC3H11A, CD59, TUBA1C, MCCC2, SMARCC2, ACE, CSTF2, CTPS1, XRCC5, CBS, MAPK1, RNASET2, PSMD4, PCNA, RRP12, POLR2E, COPG1, UBE2A, PAK1IP1, ERVMER34-1, PPP1R14B, ERP29, TOR1B, ATRN, LMNB2, PCBP2, TPP1, RABGAP1L, ALYREF, FUS, HDDC3, APOE, SF3B1, RUVBL2, CORO1B, WTAP, ACTR1A, RTRAF, SNRPD3, ARPC1B, WDR12, PPP4C, HMGB3, VBP1, AP1M1, ECH1, BCAT1, BZW1, DIAPH1, HADH, SLC38A2, ACO1, SF3B6, EIF3E, SUPT5H, GFUS, EIF2B1, RAVER1, NMT1, BLVRA, ASAH1, MRC2, CTSC, SNU13, PEX1, SARNP, BCCIP, DUT, ALDH2, NRDC, PSMG1, NOLC1, NLN, FBXO22, BZW2, QSOX2, MAP1B, PLTP, HMGB2, PSMD1, PIN4, PRG2, ZC3H18, GRN, EIF3M, DPP7, ALAD, PURB, PABPN1, NIBAN1, SDF4, APIP, HEPH, PPA2, SCAF11, DDX23, PLAUR, PSMC2, EIF3J, NHERF1, NIFK, PTMS, CRIM1, CD2AP, DDX1, STX3, AP1B1, NAPRT, UTP14A, USP14, DNPEP, PGM2, REXO2, PRPF40A, PSMB1, TPT1, MTHFD1, ACIN1, PRRC2A, IGSF8, GATD3, HPRT1, VAMP8, PKLR, ACTG1, HSPA14, FAM3C, NPC2, SH3BGRL3, RPL7, RCC2, HSP90AA1, CYCS, FLNC, HARS1, UTP3, PKM, LRG1, HSPA9, GOT2, NOL11, RAB1A, AKR1A1, TCN2, PA2G4, SAMSN1, SRP9, PPP5C, PSMD3, HSP90AB1, RPS3, OAT, GINS4, DAG1, PSMA1, AASDHPPT, COL15A1, DLAT, PLS1, HMGN1, TOP2A, ASF1A, ARIH1, PEPD, CS, SRA1, SNW1, USO1, ADD3, LEO1, MACF1, DGCR2, LAMTOR3, CPPED1, COPS6, ARPC5L, SERPINB12, GOLM1, EPB41, IGF2R, DIS3, PAAF1, U2SURP, PPIC, GBA1, GRPEL1, SAE1, AARS1, PLXNB2, CNPY3, TIPRL, PSMG4, SMARCA5, COX5A, SEPHS1, POR, HSPA8, PITPNA, SP1, PRDX2, RBM8A, RPAP3, CDSN, UROD, SEC22B, CCS, PDXP, NOP58, ITM2B, RPL24, KHSRP, ATP6AP1, RPLP1, PSMA2, WARS1, RANBP3, BUB3, MYH14, RCOR1, GLA, PML, AP2A1, DLD, MVD, LARP7, PVR, CSE1L, RBM15, FABP5, EIF5B, DFFA, DR1, PPIF, PROS1, NECAP1, LZTFL1, HSPG2, GSTO1, CFL1, RPL5, PSMD2, RBM25, ADAM19, CHORDC1, SLC39A10, CAPZA2, UBQLN1, AIFM1, NCR3LG1, CAD, CANX, PTK7, RANGAP1, IK, CYB5B, SART3, PCBD1, SLC1A5, RPS18, DIABLO, TARS1, CNPY2, NSFL1C, UBE2I, EIF4H, CALML5, PTBP1, MRI1, AHSA1, FTSJ3, SF3A3, CAPN1, CALU, LRRFIP1, RPS2, PRDX3, TXNRD2, CLIC2, SUMF2, MYL4, ANXA4, LEFTY2, TNPO3, COCH, CARM1, ADAM9, ADAM10, CBFB, UQCRH, FAH, ATF6, PLXNA1, RAD23B, PDCD5, LSM2, GRB2, ACOT7, CETN2, ADH5, NAMPT, IMPA1, FTL, ACAA2, FARSB, USP15, SDCBP, SCAMP3, TSG101, PRPS2, DPP3, GYG1, CIRBP, FGFR1, PRPF8, MDK, CNOT3, MAGEA4, ETFA, OSTF1, PLIN3, CCDC9, MMP2, LMAN1, HMGN2, PTPRF, EIF2B3, DCTD, NUDC, PITPNB, PPP2R1A, CLTB, PPP6C, ADA, FH, RTN4, CUL3, SRSF11, USP39, GAPDH, MAPRE1, SCLY, SNRPE, CTSS, FKBP3
Column: 41419_2026_8541_MOESM5_ESM.xlsx-Secretomics-Symbol

Paper: PMC13039999
